Gene lists read by software from the paper's tables and supplementary files (Rummagene). Names were converted to human gene symbols, whatever the organism studied; row order is not kept.

Genes (7): NCAN, PTPRZ1, CSPG5, NDST3, DSEL, UST, EXT1
Column: fnins-09-00098.nxml--Genes_coded_proteins

Paper: PMC4369650
